Paper: PMC8121589
Source: Rummagene, which extracts columns of genes from supplementary tables. Genes are given as human symbols even where the study used another organism, and not in the table's order.

Column: BMRI2021-6628814.nxml--Gene
Caption: qRT-PCR. The detailed expression levels of all cytokines and transcription factors are tabulated in **Table 3**  Relative mRNA expressions of specific transcription factors and functional cytokines of T cell subtypes in splenic cell suspensionINF-γIL-2IL-4IL-10IL-17AT-betGATA3T-bet/GATA3RORγτFoxP3RORγτ/FoxP3TLR2TLR4
Genes (10): TBX21, IL10, GATA3, IL2, GAPDH, IL1B, IL17A, IL4, TLR2, TLR4

Column: BMRI2021-6628814.nxml--Item_group
Genes (8): IL4, IL17A, IL2, GATA3, IL10, TLR4, TBX21, TLR2
